Paper: PMC12677499
Source: Rummagene, which extracts columns of genes from supplementary tables. Genes are given as human symbols even where the study used another organism, and not in the table's order.

Column: pone.0338407.s005.csv--Gene_Symbol
Genes (1302): AAAS, ABCA1, ABCA12, ABCA3, ABCA7, ABCB11, ABCB4, ABCC3, ABCC8, ABCC9, ABCD1, ABCD4, ABCG1, ABCG5, ABCG8, ABHD10, ABHD13, ABHD17A, ABHD17B, ABHD17C, ABHD4, ABHD5, ACAA1, ACAA2, ACACA, ACAD8, ACAD9, ACADL, ACADM, ACADS, ACADSB, ACADVL, ACAP1, ACAT1, ACBD5, ACBD6, ACOT1, ACOT11, ACOT13, ACOT2, ACOT4, ACOT7, ACOT8, ACOT9, ACOX1, ACOX2, ACSF3, ACSL1, ACSL3, ACSL4, ACSL5, ACTA2, ACTC1, ACTN2, ADA, ADAM10, ADAMTS2, ADGRG1, ADGRV1, ADRB2, AGA, AGK, AGL, AGPAT1, AGPAT2, AGPAT3, AGPAT4, AGPS, AGXT, AHDC1, AHI1, AICDA, AIPL1, AIRE, AK2, AKAP13, AKAP5, AKAP9, AKR1B1, ALDH1A2, ALDH3A2, ALDH7A1, ALDOB, ALG1, ALG6, ALMS1, ALOX12B, ALOXE3, ALPK3, ALPL, AMFR, AMPD2, AMT, ANK2, ANKRD1, ANO10, ANTXR2, ANXA9, AP3B1, APOA1, APOA4, APOA5, APOB, APOC1, APOC2, APOC3, APOE, APP, ARAF, ARF6, ARFGAP1, ARG1, ARHGAP29, ARHGAP45, ARHGEF2, ARHGEF28, ARL13B, ARL6, ARSA, ARSB, ARX, ASAP1, ASL, ASNS, ASPA, ASPG, ASS1, ATM, ATP10A, ATP10B, ATP10D, ATP11A, ATP11B, ATP11C, ATP13A2, ATP1B1, ATP6V0A2, ATP6V0A4, ATP6V1B1, ATP6V1E1, ATP7A, ATP7B, ATP8A1, ATP8A2, ATP8B1, ATP8B2, ATP8B3, ATP8B4, ATP9A, ATRX, AVPR2, AWAT1, AWAT2, B3GAT1, B9D1, B9D2, BAAT, BACE1, BAG3, BBS1, BBS10, BBS12, BBS2, BBS4, BBS5, BBS7, BBS9, BCHE, BCKDHA, BCKDHB, BCS1L, BDH1, BDNF, BEST1, BGN, BLM, BLOC1S3, BLOC1S6, BMP1, BRAF, BRIP1, BSND, BTD, BTK, C19orf12, CACNA1C, CACNA2D1, CACNB2, CAD, CALM1, CALM2, CALM3, CALR3, CANX, CAPN3, CASP3, CASP4, CASQ2, CAV1, CAV3, CAVIN1, CAVIN2, CAVIN3, CBL, CBS, CC2D2A, CCDC8, CCDC88C, CCN6, CCR5, CD151, CD247, CD36, CD3D, CD3E, CD3G, CD4, CD40, CD40LG, CD63, CD81, CD82, CD8A, CD8B, CD9, CDC42BPA, CDC42BPB, CDC42BPG, CDCA7, CDH23, CDIPT, CDS1, CDS2, CEL, CEP104, CEP290, CEPT1, CERKL, CERS1, CERS3, CERS5, CERS6, CES1, CETP, CFTR, CGAS, CHAT, CHD7, CHIC1, CHKA, CHMP1A, CHN1, CHN2, CHPT1, CHRNE, CHRNG, CHST6, CIB2, CIITA, CIT, CKAP4, CKB, CLC, CLCF1, CLCN1, CLCN5, CLIP3, CLN3, CLN5, CLN6, CLN8, CLP1, CLRN1, CNGA1, CNGB1, CNGB3, CNR1, CNTNAP2, COASY, COL3A1, COL4A3, COL4A4, COL4A5, COL5A1, COL5A2, COL7A1, COLQ, CORO1A, CP, CPLANE1, CPNE1, CPNE6, CPS1, CPSF7, CPT1A, CPT1B, CPT1C, CPT2, CPTP, CRAT, CRLF1, CRTAP, CRYAB, CSRP3, CTC1, CTF1, CTNNA3, CTNS, CTSA, CTSD, CTSF, CTSK, CUL7, CWC27, CXCL16, CYB561A3, CYB5A, CYBA, CYBB, CYP11A1, CYP11B1, CYP17A1, CYP1A2, CYP1B1, CYP21A2, CYP27A1, CYP27B1, CYP2C19, CYP3A4, CYP4F2, CYP4F22, CYP7B1, DAGLA, DAGLB, DBI, DBT, DCAF17, DCLRE1C, DDB2, DDC, DEF8, DES, DESI1, DESI2, DGAT1, DGAT2, DGAT2L6, DGKA, DGKB, DGKD, DGKE, DGKG, DGKH, DGKI, DGKK, DGKQ, DGKZ, DHCR7, DHDDS, DHH, DLD, DLG4, DMD, DNAJC19, DNAJC5, DNAJC5B, DNMT3B, DOCK8, DOK7, DOLK, DPYD, DRD1, DRD2, DRD3, DRD4, DSC2, DSG2, DSP, DTNA, DTNBP1, DYNC2H1, DYSF, EDA, EDNRB, EEF1G, EFEMP2, EFR3A, EFR3B, EGFR, EIF2B1, EIF2B2, EIF2B3, EIF2B4, EIF2B5, ELN, ELOVL2, ELP1, EMD, ENPP2, ENPP7, EPHX2, ERCC2, ERCC3, ERCC4, ERCC5, ERCC6, ERCC8, ESCO2, ESR1, ETFA, ETFB, ETFDH, ETHE1, EVC2, EXOSC3, EXOSC9, EYA4, EYS, F9, FA2H, FAAH, FABP6, FADS1, FADS2, FADS3, FAH, FAM161A, FANCA, FANCB, FANCC, FANCD2, FANCE, FANCF, FANCG, FANCI, FANCL, FAS, FASN, FBN1, FBN2, FBXL4, FEN1, FHL1, FKBP10, FKRP, FKTN, FLNA, FLNC, FLOT2, FMO3, FMR1, FNBP1, FNBP1L, FOXH1, FOXN1, FOXP3, FOXRED1, FRAS1, FREM2, FTO, FUCA1, FYN, G6PC1, G6PC2, GAA, GAD2, GAL3ST1, GALC, GALE, GALK1, GALNS, GALT, GAMT, GAP43, GATA4, GATA6, GATM, GBA1, GBE1, GCDH, GCK, GCKR, GDF1, GFM1, GFPT1, GJA5, GJB2, GLA, GLB1, GLDC, GLE1, GLTP, GLTPD2, GLUL, GMIP, GNA13, GNAQ, GNE, GNPAT, GNPTAB, GNPTG, GNS, GOLGA7, GOLGA7B, GPA33, GPAT3, GPD1L, GPHN, GPM6A, GRHPR, GRIP1, GRK6, GSDMD, GSS, GUSB, HADHA, HADHB, HAMP, HAND1, HAX1, HBA1, HBA2, HBB, HCFC1, HCK, HCN4, HELLS, HERPUD1, HEXA, HEXB, HGSNAT, HHAT, HHATL, HINT1, HJV, HLCS, HMGCL, HMGCR, HOGA1, HPD, HPS1, HPS3, HPS4, HPS5, HPS6, HRAS, HSD17B10, HSD17B4, HSD3B2, HSD3B7, HTT, HYAL1, HYCC1, HYLS1, IDS, IDUA, IFITM3, IFNAR1, IFT140, IGF2R, IKBKB, IL2RA, IL2RG, IL7R, INCENP, INPP5D, INPP5E, INPPL1, INS, ITGA6, ITGB4, ITPA, IVD, JAG1, JAK3, JAM3, JMJD6, JPH2, JUP, KCNA1, KCNA5, KCND2, KCND3, KCNE1, KCNE2, KCNE3, KCNE5, KCNH2, KCNJ1, KCNJ2, KCNJ5, KCNJ8, KCNMA1, KCNQ1, KCTD7, KIF14, KRAS, KSR1, KSR2, L1CAM, LAMA2, LAMA3, LAMA4, LAMB3, LAMC2, LAMP2, LAMTOR1, LARS1, LAT, LBP, LCA5, LCAT, LCK, LCLAT1, LDB3, LDLR, LDLRAP1, LHX3, LIFR, LIG3, LIG4, LIPA, LIPC, LIPE, LIPF, LIPG, LIPN, LMBRD1, LMNA, LOX, LOXHD1, LPAR4, LPCAT1, LPCAT2, LPCAT3, LPGAT1, LPL, LRAT, LRP2, LRP6, LRPPRC, LTBP4, LYPLA1, LYPLA2, LYPLAL1, LYST, LZTR1, MAK, MALT1, MAN2B1, MANBA, MAP2K1, MAP2K2, MAP6D1, MAPK10, MAT2A, MBLAC2, MCCC1, MCCC2, MCEE, MCOLN1, MCPH1, MED12, MED17, MEFV, MESP2, MFAP5, MFGE8, MFSD8, MGLL, MICA, MID1, MKKS, MKS1, MLC1, MMAA, MMAB, MMACHC, MMADHC, MMUT, MOCS1, MOCS2, MOGAT1, MOGAT2, MOGAT3, MPI, MPL, MPP1, MPP2, MPP3, MPP4, MPP7, MPV17, MRAS, MTHFD1, MTM1, MTRR, MTTP, MVK, MYBPC3, MYH11, MYH6, MYH7, MYL2, MYL3, MYLK, MYLK2, MYO7A, MYO9A, MYO9B, MYOT, MYOZ2, MYPN, NAGA, NAGLU, NAGS, NAPEPLD, NBAS, NBN, NCDN, NCEH1, NCF2, NCF4, NDUFAF2, NDUFAF5, NDUFS4, NDUFS6, NDUFS7, NDUFV1, NEB, NEBL, NEU1, NEXN, NF1, NGLY1, NHEJ1, NIPAL4, NKX2-5, NKX2-6, NLRC5, NLRP3, NOD1, NOD2, NONO, NOS1AP, NOS3, NOTCH1, NPC1, NPC2, NPHP1, NPHP3, NPHS1, NPHS2, NPPA, NR0B1, NR2F2, NRAS, NTRK1, NTSR1, OAT, OBSL1, OCA2, OCRL, OLAH, OPA3, OSTM1, OTC, OTOF, P2RX7, P3H1, P4HB, PAFAH1B2, PAFAH1B3, PAFAH2, PAH, PALM, PALS1, PALS2, PANK2, PARK7, PC, PCBD1, PCCA, PCCB, PCDH15, PCSK7, PCSK9, PCTP, PCYT1A, PCYT1B, PDE4D, PDE6D, PDHA1, PDHB, PDHX, PDLIM3, PDP1, PDZD8, PEBP1, PEBP4, PECAM1, PEMT, PEX1, PEX10, PEX11B, PEX12, PEX13, PEX14, PEX16, PEX19, PEX2, PEX26, PEX3, PEX5, PEX6, PEX7, PFKM, PGM3, PGS1, PHGDH, PHKA1, PHKA2, PHKB, PHKG2, PI4K2A, PIGA, PIGB, PIGC, PIGF, PIGG, PIGH, PIGL, PIGM, PIGN, PIGO, PIGQ, PIGS, PIGT, PIGU, PIGV, PIGW, PIGX, PIGY, PIGZ, PIK3C2A, PIK3C3, PIK3CA, PIK3CB, PIK3CD, PIK3CG, PIP4P1, PIP4P2, PISD, PITPNA, PITPNB, PITPNC1, PITPNM1, PITPNM2, PITPNM3, PITX2, PKD2L1, PKHD1, PKP2, PLA1A, PLA2G10, PLA2G12A, PLA2G12B, PLA2G15, PLA2G1B, PLA2G2A, PLA2G2C, PLA2G2D, PLA2G2E, PLA2G2F, PLA2G3, PLA2G4A, PLA2G4B, PLA2G4C, PLA2G4D, PLA2G4E, PLA2G4F, PLA2G5, PLA2G6, PLA2G7, PLB1, PLCB1, PLCB2, PLCB3, PLCB4, PLCD1, PLCD3, PLCD4, PLCE1, PLCG1, PLCG2, PLCH1, PLCH2, PLCXD1, PLCXD2, PLCXD3, PLCZ1, PLD1, PLD2, PLD3, PLD4, PLD6, PLEKHA8, PLEKHG5, PLEKHM1, PLEKHM3, PLIN4, PLN, PLOD1, PLOD2, PLP1, PLPP1, PLPP2, PLPP3, PLSCR1, PLSCR2, PLSCR3, PLSCR4, PLSCR5, PLTP, PMM2, PNLIP, PNLIPRP1, PNLIPRP2, PNLIPRP3, PNP, PNPLA1, PNPLA2, PNPLA3, PNPLA4, PNPLA6, PNPO, POLG, POLH, POLR2G, POMGNT1, POMT1, POMT2, PON1, PON2, POR, PORCN, POU3F4, PPARA, PPIB, PPIG, PPP1CB, PPT1, PPT2, PRCD, PRDM16, PRDM5, PRDX5, PRDX6, PREX1, PRF1, PRKAG2, PRKCA, PRKCB, PRKCD, PRKCE, PRKCG, PRKCH, PRKCI, PRKCQ, PRKCZ, PRKD1, PRKD2, PRKD3, PRKDC, PRKG1, PROC, PROP1, PSAP, PTDSS1, PTDSS2, PTEN, PTK2, PTPN11, PTPRC, PTS, PUS1, PYCR1, PYGM, QDPR, RAB23, RACGAP1, RAF1, RAG1, RAG2, RANGRF, RAP2A, RAP2B, RAPGEF2, RAPSN, RARS2, RASA2, RASGRP1, RASGRP2, RASGRP3, RASGRP4, RASSF1, RASSF5, RBM20, RD3, RDH12, RFX5, RFXANK, RFXAP, RGS10, RGS16, RGS19, RGS20, RGS4, RGS7, RGS7BP, RHO, RIT1, RLBP1, RNASEH2A, RNASEH2B, RNASEH2C, ROCK1, ROCK2, RP2, RPE65, RPGR, RPGRIP1, RPGRIP1L, RPS6KA3, RRAS, RS1, RTEL1, RYR2, S1PR1, SACS, SAMHD1, SCARB1, SCD, SCD5, SCGB1A1, SCIN, SCN10A, SCN1B, SCN2B, SCN3B, SCN4B, SCN5A, SCO2, SCP2, SCRIB, SDCCAG8, SDR9C7, SELENOI, SELENOK, SELENON, SEPSECS, SERINC1, SERINC4, SERINC5, SERPINF1, SFTPB, SFTPC, SGCA, SGCB, SGCD, SGCG, SGMS1, SGMS2, SGSH, SHH, SHOC2, SKIC2, SKIC3, SLC10A1, SLC10A2, SLC12A1, SLC12A6, SLC16A2, SLC17A5, SLC19A3, SLC22A5, SLC25A13, SLC25A15, SLC25A20, SLC25A4, SLC26A2, SLC26A4, SLC27A1, SLC27A2, SLC27A4, SLC27A5, SLC2A10, SLC35A3, SLC37A4, SLC39A4, SLC46A1, SLC4A11, SLC6A8, SLC7A7, SLCO1A2, SLCO1B1, SLCO1B3, SLCO4A1, SLMAP, SMAD2, SMAD3, SMAD4, SMAD6, SMARCAL1, SMN1, SMPD1, SMPD2, SMPD3, SMPD4, SNAP23, SNAP25, SNTA1, SNTG1, SOAT1, SOAT2, SORT1, SOS1, SOS2, SP110, SPATA7, SPG11, SPG21, SPRED1, SPRED3, SPTLC1, SPTLC2, SPTLC3, SRC, STAC, STAC2, STAC3, STAP1, STAR, STAT3, STING1, STK16, STK4, STX11, STXBP2, SUMF1, SUOX, SURF1, SYNE2, SYNE4, SYT1, SYT7, TAFAZZIN, TAT, TBX1, TBX20, TBX5, TCAP, TCIRG1, TCTN1, TCTN2, TCTN3, TECPR2, TECRL, TF, TFRC, TGFB2, TGFB3, TGFBR1, TGFBR2, TGM1, TH, THEM4, THEM5, TK2, TMEM138, TMEM216, TMEM231, TMEM237, TMEM258, TMEM38B, TMEM43, TMEM67, TMEM70, TMPO, TMX1, TMX2, TNFRSF10A, TNFSF11, TNNC1, TNNI3, TNNT2, TNS2, TNXB, TPM1, TPP1, TPTE2, TRAPPC11, TRAPPC3, TRAPPC6B, TRDN, TRIM32, TRIM63, TRIP10, TRMU, TRPC3, TRPC6, TRPC7, TRPM4, TRPV1, TSEN2, TSEN34, TSEN54, TSFM, TSPAN32, TTC7A, TTC8, TTN, TTPA, TTR, TULP1, TXN, TYMP, TYR, UGT1A1, UGT1A10, UGT1A3, UGT1A4, UGT1A5, UGT1A6, UGT1A7, UGT1A8, UGT1A9, UGT2A1, UGT2A3, UGT2B10, UGT2B11, UGT2B15, UGT2B17, UGT2B28, UGT2B4, UGT2B7, UNC13A, UNC13B, UNC13C, UNC13D, UNG, USH1C, USH1G, USH2A, VAV1, VAV2, VAV3, VCL, VEGFA, VLDLR, VPS13A, VPS13B, VPS45, VPS53, VRK1, WAS, WHRN, WNT1, WRN, XPA, XPC, YES1, YKT6, ZAP70, ZBTB24, ZDHHC1, ZDHHC11, ZDHHC11B, ZDHHC12, ZDHHC13, ZDHHC14, ZDHHC15, ZDHHC16, ZDHHC17, ZDHHC18, ZDHHC19, ZDHHC2, ZDHHC20, ZDHHC21, ZDHHC22, ZDHHC23, ZDHHC24, ZDHHC3, ZDHHC4, ZDHHC5, ZDHHC6, ZDHHC7, ZDHHC8, ZDHHC9, ZFPM2, ZNF469, ZPR1
